Paper: PMC11041013
Gene lists read by software from the paper's tables and supplementary files (Rummagene). Names were converted to human gene symbols, whatever the organism studied; row order is not kept.

Column: 12885_2024_12251_MOESM1_ESM.xlsx-Table_S2-Supplementary_table2_Univariate_Cox_regression_analysis_of_167_genes
Genes (162): A4GALT AEBP1 AGMAT AHNAK2 ALPK3 ANGPTL4 ANO1 AOC3 APOD ARL4C ATP2B4 ATP2C2 BCAM BEX3 BGN C2CD4A C3 C7 CADM4 CALB2 CAV1 CAV2 CAVIN1 CBX6 CCL11 CCN1 CCN2 CCNB1 CDKN1C CERCAM CERS4 CHGB CHPF CHST15 CILP CLDN9 CLU COL6A1 COL8A1 COL9A2 COMP CPXM2 CRACR2B CRYAB CTHRC1 DBN1 DCBLD2 DES EGFL7 EYA2 F10 F2RL2 FABP4 FBLN5 FDFT1 FHL1 FHL3 FKBP10 FLNA FLNC FOXC1 FSTL3 FYN FZD7 GADD45B GALNT18 GEM GJA1 GLIS2 GPC1 GPX3 GRP GSN HAND1 HOXB4 HOXD13 HSPA1A HSPB7 HTRA1 IGFBP3 IGFBP6 IL17RB INHBA ISM1 ISM2 KBTBD11 KRT80 LAMA5 LAMB3 LHFPL6 LRATD1 LTBP3 MAT1A MDFIC MEGF6 MGP MYB MYOF NEXN NLGN2 NOS2 NOXA1 NXN OLFM2 OLFML2B PDLIM7 PFN2 PKN1 PLA1A PLIN4 PLXND1 PODXL POSTN PPP1R18 PRAME PRELP PRNP PRRX2 PTGES PTGIS PTPRU PXDC1 RAMP1 RBPMS2 RCN3 RGCC RTL8C SCARA3 SCG2 SERPINF1 SERPING1 SFRP1 SFRP2 SFTA2 SIX2 SLC2A3 SLFN11 SPARCL1 SPHK1 SPOCK1 SPP1 SRPX SULF1 SYNPO2 TFAP2C TGFB1 TGFB3 TGM2 THBS2 TIMP1 TNFRSF19 TNS1 TPD52L1 TPM2 TUBB2A TWIST1 UBE2E2 VAT1 VIP WNT5A WWTR1 YPEL3

Column: 12885_2024_12251_MOESM1_ESM.xlsx-Table_S3-Supplementary_table3_17_BGNFRS_genes_and_risk_coefficient
Genes (17): AEBP1 CALB2 CAV1 CHPF COMP CPXM2 CRYAB CTHRC1 GPC1 INHBA POSTN SLC2A3 SPARCL1 THBS2 TIMP1 TNS1 WNT5A

Column: 12885_2024_12251_MOESM1_ESM.xlsx-Table_S4-Unnamed_1
Genes (825): ABCA1 ABCC4 ABCD4 ABHD4 ACAA2 ACADL ACOT11 ACOT8 ACOX1 ACOX2 ACSF2 ACSL1 ACSL5 ACTA2 ACTG1 ACTR3B ACVR2A ADA ADCY5 ADGRA3 ADGRL4 ADIPOQ ADNP2 AGAP2 AGMAT AGPAT1 AK2 AKR1C4 ALCAM ALDOB ALKBH5 ALOX12 ALOX12B ALOX15 ALOX15B ALPP AMACR AMH ANGPTL4 ANGPTL5 ANKRD16 AOC1 AOC2 AP5B1 APC APOBEC3C APOBEC3D AQP7 ARHGAP29 ARPC1B ART5 ASAH1 ASB2 ASRGL1 ATAD2 ATG13 ATG16L2 ATG4B ATG5 ATOH1 ATP6V0E2 AURKA AVPR1B AXIN2 BAD BATF BCAR3 BCAT1 BCCIP BCL10 BCL6 BDNF BEX4 BGN BID BLACAT1 BLMH BMP4 BMP5 BNIP3L BRCA1 C2CD4A C2CD4B C5AR1 C5orf46 C6orf15 C8G CALB2 CAPN10 CAPN13 CAPN2 CAPRIN2 CASP1 CASP6 CAV1 CAV2 CBLN2 CCAR2 CCDC80 CCL11 CCL18 CCL19 CCL2 CCL20 CCL21 CCL22 CCL24 CCL28 CCL3 CCL4 CCL5 CCL8 CCNB1 CCNB3 CCNE1 CCNF CCNG1 CD109 CD177 CD19 CD1A CD1B CD2 CD22 CD36 CD55 CDC20 CDC25A CDC25C CDH6 CDK1 CDK5RAP2 CDKN1B CDKN2A CDKN2B CDR2L CDS1 CEBPB CEBPG CELF4 CERS6 CHDH CIMIP2A CISH CLCA1 CLCC1 CLEC11A CLEC16A CLK1 CLPSL1 CLU CMPK2 CNOT3 COL1A1 COL1A2 COL3A1 COLEC11 COLEC12 COX17 CPA3 CPSF3 CPT1C CPT2 CPXCR1 CR2 CRLF1 CRP CRYAB CS CSGALNACT2 CSNK1A1 CT45A1 CTNNA1 CTNNB1 CTSD CTSL CTSW CUBN CX3CL1 CXCL1 CXCL10 CXCL11 CXCL12 CXCL13 CXCL2 CXCL3 CXCL5 CXCL8 CXCL9 CYB5R3 CYP1B1 CYP24A1 CYP2D6 CYP2S1 DACT1 DACT3 DAPK1 DAPK2 DCAF4 DCBLD2 DDIT3 DDIT4 DDTL DDX52 DENND5B DENND6B DGKB DHFR DKK1 DKK3 DLC1 DMBT1 DNAI4 DNAJB1 DNAJB2 DNAJB9 DOCK2 DPP4 DPP7 DPYSL3 DRD4 DST DTX3L DUOX1 DUOX2 DUSP18 DUSP21 ECM1 EEF1A2 EFEMP1 EGFR EIF4A2 ELL ELL3 EME1 ENDOU ENO3 ENOPH1 ENPEP ENPP2 ENTR1 EPHA6 EPHA8 EPHB2 EPHB3 EPO EREG ERFE ERI1 ERO1A ESM1 ESPL1 ETV1 F2RL1 FABP4 FAM117B FAM221A FAM3C FASLG FASN FBP1 FBXO16 FCER2 FDFT1 FGF11 FGF18 FGF19 FGF2 FGFR4 FKBP10 FKBP1B FLNA FLOT1 FLRT2 FLT1 FLT3 FN1 FOXD4 FOXM1 FRMD6 FSCN1 FSTL1 FTCD FUCA1 G6PD GABRA3 GABRA4 GABRR2 GADD45B GAL GAP43 GAS6 GAST GCH1 GCNT2 GDF15 GFRA4 GIPC2 GJA1 GJB6 GLDN GLO1 GLP2R GNAI3 GNPDA1 GPATCH1 GPC1 GPD1 GPD1L GPI GPR15 GPR15LG GPRASP1 GPRC5B GPX2 GPX3 GRHL2 GRSF1 GSPT1 GSR GSTM2 GSTM5 GTF2A2 GZMB HAMP HAX1 HCFC1R1 HCRTR1 HDC HDLBP HERPUD1 HES4 HES6 HEYL HK1 HMGCS2 HMGXB4 HMMR HOOK1 HOXC11 HOXC6 HOXC8 HS2ST1 HSP90B1 HSPA1A HSPA8 HSPB1 IFITM10 IFRD2 IGF2BP3 IGFBP2 IGFBP3 IKBKG IL15 IL1A IL1R2 IL20RB IL23A IL27 IL33 IL36R IL4I1 IL7 ILK IMPA2 ING5 INHBA INHBB INPP4B INSIG2 INSR IRF1 ISCU ISY1 ITGA3 ITGA5 ITGB1 ITLN1 ITPRIP IZUMO2 JAG2 JARID2 JDP2 JUNB JUP KBTBD8 KCNE4 KCNQ2 KDM2B KDM3A KICS2 KIF13B KIF15 KIF26B KLC4 KLK10 KRAS KRT6A KRT85 KYAT1 LAMA2 LAMC2 LAMP2 LAMP5 LARS2 LAYN LCA5 LCN1 LDB3 LECT2 LEF1 LEMD1 LEP LGALS4 LGR5 LIF LIMK1 LIPG LPCAT1 LPGAT1 LPIN1 LRP2 LRPAP1 LRRC59 LRRC8A LRRFIP2 LRTM1 LTB4R LUZP4 LYN MAFG MAGEA1 MAGEE1 MAL MANF MAP4K4 MAPK3 MAPK9 MAPKAPK3 MAT1A MBTD1 MC1R MCHR2 MCM4 MCMBP MDM2 MEST METTL2B MFN2 MID1 MINPP1 MIPEP MLH1 MMP1 MMP12 MMP3 MMP9 MPC1 MPHOSPH6 MPO MRPL35 MRPL52 MRPS18C MSH2 MSH6 MSLN MTDH MTMR7 MTUS1 MUC16 MVD MYH2 NAF1 NAT1 NAT2 NCOA5 NCOA7 NDRG1 NEK4 NEK9 NFATC1 NFE2L3 NFKB1 NFS1 NGF NGFR NHLRC3 NHP2 NIBAN2 NKAIN4 NLGN3 NOG NOPCHAP1 NOS2 NOTCH2 NOVA1 NOX1 NOX4 NPFF NPR2 NPR3 NQO1 NR3C2 NRG1 NSUN5 NT5E NTF4 NTMT1 NUBPL NUMBL NUP50 NUP62 NVL OAS1 OBSL1 ODC1 OGDHL OGT OLFM4 ORAI3 ORC1 ORM1 OSBPL3 OSBPL9 OXTR P4HA1 PABPC1L PABPC3 PAEP PAFAH1B3 PANX1 PANX2 PAOX PAX5 PCDH9 PCOLCE2 PCSK1 PCSK5 PDC PDCD6IP PDE1B PDE6B PDPK1 PEA15 PEX14 PEX3 PFDN6 PGM2 PGPEP1L PGR PHAX PHF2 PHF20L1 PHYHIPL PIGR PIK3CA PKM PLA2G4D PLAAT3 PLAT PLAU PLCE1 PLCG2 PLIN4 PLK1 PLOD2 PLOD3 PLP1 PLXNB3 PMCH PMM2 PNLDC1 PNPLA4 PNPO PODXL POLE POLG POLR1F POMT1 POSTN POU4F1 PPARGC1A PPEF1 PPIP5K2 PPP1R15A PPP2R2A PPP2R2D PRELID2 PRICKLE1 PRKDC PROK1 PROM2 PRPH PRR14L PSAT1 PSMD3 PSME1 PSPC1 PTEN PTGDR PTGDR2 PTGDS PTGER2 PTGES3 PTH1R PTMA PTPN14 PTPN3 PTPRB PTRH1 PTRH2 PUS7 QRFP R3HDML RAB15 RAB3B RAET1E RANGAP1 RASGRP2 RBCK1 RBP1 RETNLB RGL2 RGS4 RHNO1 RHOC RIOK2 RLN3 RNASE7 RNASET2 RNF113A RORC RPL27A RPL3L RPN2 RPP14 RPS17 RPS25 RPS6KA1 RPS6KB1 RRP1B RUVBL1 S100A10 S100A14 S100A2 S100A3 S100A4 S100Z SAV1 SCD SCG2 SCGB2A1 SCLY SCTR SDCBP SDS SEC61A1 SEL1L3 SEMA3A SEMA3D SEMA3F SEMA4B SEMA5B SEPHS1 SERPINA1 SERPINE1 SESN2 SETD1B SEZ6L2 SFPQ SFRP1 SFRP2 SFRP4 SFTA2 SGPP2 SH3BP2 SH3D19 SHC1 SHOC2 SIGLEC7 SIRT1 SIX4 SKAP1 SLC10A2 SLC18A2 SLC1A4 SLC1A5 SLC27A3 SLC2A2 SLC2A3 SLC2A8 SLC38A9 SLC4A2 SLC4A4 SLC6A1 SLC9A7 SLCO4C1 SLF1 SLFN11 SLIT2 SMAD4 SMC1B SMIM31 SNAI1 SNCB SNRNP25 SOCS1 SORCS2 SOWAHA SOX13 SOX17 SPAG4 SPG7 SPHK1 SPIB SPOCK1 SPP1 SPRR1B SRC SRD5A3 SRXN1 STC1 STC2 STMN1 SYP TACSTD2 TAGLN TCL1A TDRD5 TDRD6 TDRD7 TENT5C TERF2IP TERT TFAP2C TFDP2 TFR2 TG TGFB1 TGFBR2 THBS1 THBS2 TIMP1 TKTL1 TM4SF1 TM4SF4 TMCO6 TMEM270 TMPRSS2 TNFAIP3 TNFAIP8 TNFRSF10C TNFRSF11A TNFRSF13C TNFRSF14 TNFRSF19 TNNT1 TNS1 TOPBP1 TP53 TP63 TPM1 TRAF3 TRIOBP TRIP10 TRIP13 TROAP TSC22D3 TTC22 TUBA1C TUBB2B UBA1 UBAP2 UBE2H UBP1 UBTD1 UCHL1 UCN UCN3 UGT2A3 UGT2B17 UGT2B7 ULBP2 ULK1 ULK3 UNC5C UPK3B USP14 USP53 UTS2 UVRAG VAMP2 VAMP7 VAV2 VDR VEGFA VGF VIM VIP VPS37A VSIG4 VTN WASF1 WDR45 WNT11 WNT16 WNT5A WWTR1 XCR1 XDH YAP1 YTHDC2 YWHAB YWHAE ZBTB24 ZBTB34 ZBTB44 ZC3H12C ZC3HAV1L ZDHHC21 ZFPM2 ZMYND19 ZNF248 ZNF426 ZNF532
